Gene lists read by software from the paper's tables and supplementary files (Rummagene). Names were converted to human gene symbols, whatever the organism studied; row order is not kept.

Genes (58): ACTR6, ALG3, ANGPT1, ARPC4, AURKB, BAALC, BICC1, BIRC5, CA1, CADM1, CCNB2, CD34, CDC20, CDCA8, CDK1, CHMP4A, CHRM3, COG2, DHFR, DKK3, FAT4, GAS2, GINS1, GINS2, GJA4, GYPA, GYPB, H4C2, H4C6, HHLA2, HTR2A, IL33R, LCN2, LIN7A, MAOB, MMRN1, MRPL19, MRPS14, MRPS16, MYO5C, NDUFB3, NYNRIN, PAK3, PF4V1, PSMB8, RAD51, RBPMS, RGS13, RTN1, TACSTD2, TMEM255A, TMEM43, TNFSF4, TRIP13, UBC, UTS2, VPREB3, XPNPEP2
Column: mmc11.docx-0-AML_key_CSC_gene; mmc10.docx-0-Influential_nodes_of_the_association_network_of_differentially_CEGs_of_CSC_and_their_subnetworks
Caption: Supplementary table S2.docx

Paper: PMC9586918
